Paper: PMC12524655
Gene lists read by software from the paper's tables and supplementary files (Rummagene). Names were converted to human gene symbols, whatever the organism studied; row order is not kept.

Column: ijms-26-09274.nxml-Table_2-Gene; ijms-26-09274.nxml-Table_6-Gene
Genes (6): PLA2G4C PTGES2 PLA2G6 PLA2G7 PTGER4 PLA2G4A
